Paper: PMC12832874
Gene lists read by software from the paper's tables and supplementary files (Rummagene). Names were converted to human gene symbols, whatever the organism studied; row order is not kept.

Column: Data_Sheet_1.docx-1-Gene_Name
Genes (13): ATP6V1B1 CDH26 CXCL14 EEF1A2 GRAMD2A H4C14 KRT4 KRT6B S100A7 S100P SCGB1A1 SEMA5B TMEM238

Column: Data_Sheet_1.docx-2-Gene_Name
Genes (6): CDH26 GRAMD2A KRT4 KRT6B S100A7 S100P

Column: Data_Sheet_1.docx-3-P-value
Genes (21): AKAP12 AP3D1 AP5B1 ARHGEF39 CCNB1 CMC1 DPAGT1 DSG1 EIF2B2 EPS8 ERH FGD3 IGFBP6 MRPS18C MTMR2 PERP RTN3 SELENON SLC35D1 STX3 TOMM6

Column: Data_Sheet_1.docx-4-Protein
Genes (10): CDH1 CDH13 CDH2 CTNNA1 CTNND1 DSG1 DSG2 EDIL3 JUP THBS1
